Source: Rummagene, which extracts columns of genes from supplementary tables. Genes are given as human symbols even where the study used another organism, and not in the table's order.

Genes (1061): AASDHPPT ABCA10 ABCA4 ABCB1 ABHD15 ACKR5 ACO1 ACOX2 ACOX3 ACTL7B ACYP2 ADAM23 ADAMTS2 ADAMTS3 ADAMTS9 ADAMTSL1 ADARB2 ADCYAP1 ADGRA1 ADGRG7 ADGRL3 ADGRV1 ADRB2 AEBP2 AGBL1 AGFG1 AGTPBP1 AK4 AKAP7 ALCAM ALDH18A1 ALDH1A3 ALDH1L1 ALDH3B2 ALG10B ALOX15 ALX1 ANAPC16 ANK1 ANKLE2 ANKRD12 ANKRD17 ANKRD18A ANKRD27 ANKRD44 ANKRD6 ANKRD7 ANKS6 ANO10 ANO3 ANO4 AP4S1 APBB2 APCDD1 APP AR ARF4 ARFGAP2 ARFGEF1 ARHGAP24 ARHGAP28 ARHGAP39 ARHGAP8 ARHGEF10L ARHGEF7 ARID2 ARK2C ASB14 ASS1 ASTN2 ATG14 ATG7 ATP23 ATP6V1H ATP9B ATXN7L1 AUTS2 AVPR1A AVPR1B AXDND1 B3GNT8 B4GALNT2 BACH1 BACH2 BAHD1 BBX BCL2L11 BCL2L14 BDKRB1 BDKRB2 BEND7 BHMT BLM BMP7 BMPR2 BNIP1 BOC BRINP1 BRSK2 BRWD1 BTBD1 BTBD3 BTRC C10orf53 C10orf67 C11orf91 C1GALT1 C1QTNF3 C1QTNF9B C1orf198 C1orf87 C4orf33 C5AR1 C7orf25 C8B C8orf34 C9orf40 C9orf57 CA10 CA8 CACNA1D CACNA1H CACNA2D2 CACNA2D3 CACNB2 CACNG8 CADM1 CAMSAP1 CAMTA1 CAPN8 CARD8 CARMIL1 CARS2 CAST CAT CAVIN2 CBLN4 CBX2 CCDC12 CCDC141 CCDC158 CCDC171 CCDC200 CCDC90B CCL1 CCL11 CCL4 CCN2 CCNY CCSER1 CD177 CD28 CD36 CD82 CDC14C CDH19 CDH2 CDHR1 CDK5R1 CDK6 CDS2 CENPW CEP112 CEP120 CEP126 CEP131 CERT1 CFAP157 CFAP20DC CHAF1B CHCHD3 CHPT1 CHRAC1 CHRNA4 CHST11 CIAO2A CIMIP1 CLCN3 CLIP2 CLNK CLTCL1 CNKSR3 CNOT2 CNOT4 CNOT6L CNTF CNTLN CNTN4 CNTN5 CNTNAP5 COA7 COBL COBLL1 COL13A1 COL18A1 COL1A2 COL6A1 COLQ COMTD1 COPS8 COX18 CPAMD8 CPD CPED1 CPNE4 CRBN CRHBP CRK CROCC CROT CRY1 CSMD2 CSMD3 CSNK1G3 CST2 CSTPP1 CTDSPL CTNND2 CUEDC1 CUL1 CUL2 CWC22 CWH43 CXCL13 CYLC2 CYP26B1 CYP2S1 CYRIA CYYR1 DAD1 DAG1 DAOA DAP DAPK1 DAPL1 DBNDD2 DCDC2 DCLK3 DCLRE1C DDX11 DDX46 DENND2D DENND5B DENND6A DET1 DGCR6 DGKG DGKI DHRS3 DIABLO DISP3 DLG2 DLGAP2 DLX5 DMRTA1 DMRTB1 DMXL1 DNAH14 DNAH5 DNAJC27 DNMT3B DOC2B DOCK10 DPP6 DRC8 DRD2 DST DTHD1 DTX4 DUSP14 DUSP16 DYNAP DYNC1I2 E2F7 EBF1 ECM1 EDARADD EFCAB11 EGFLAM EHBP1 EIF2AK1 EIF2B1 ELAPOR2 ELFN2 ELMO1 ELP3 EPB41L1 EPHA4 EPHA7 EPHB1 ERC1 ERC2 ERH ESD ESR1 ESRRB ETAA1 ETS2 ETV1 ETV6 EXOC4 EXOC6B EXTL3 EYA2 F11 F13B FAM110A FAM110B FAM124B FAM135A FAM135B FAM184A FAM184B FAM193A FAM3B FAT1 FAT3 FAXDC2 FBN2 FBXO3 FBXO48 FBXW11 FEZF1 FGF12 FGFR4 FHIT FHOD3 FIRRM FMN2 FNDC3B FOXB1 FOXE3 FOXK2 FOXO3 FREM1 FRG1 FRY FSTL4 FTCDNL1 FURIN FXN FYN FZD9 GABRD GADL1 GALNT8 GALR1 GAP43 GARIN1B GARS1 GATA5 GATB GBE1 GDPD4 GGN GGTA1 GHR GIMAP4 GIP GJA5 GJB5 GJB6 GLCCI1 GLI3 GLS GLT8D2 GNA13 GNAQ GNAZ GNPDA1 GNRHR GOLGA4 GOLGA6D GORASP2 GOT1 GPC3 GPR12 GPR141 GPR22 GPR25 GPR37 GPR45 GPR6 GRAMD1B GREM1 GRHL2 GRIK4 GRIN2D GRIN3A GRIP2 GRM1 GRM7 GRP GUCA2B GUCY1A2 GULP1 GXYLT2 GYS2 HADH HCFC2 HCN4 HDGFL1 HDHD3 HECTD2 HERPUD2 HHATL HINT1 HIRA HK2 HLA-DOA HLCS HMGB4 HNRNPA0 HNRNPD HNRNPLL HNRNPR HOOK1 HPS1 HSD17B11 HSPBP1 HSPD1 HTR1B HTRA4 ICE1 IER5 IFFO2 IFI27 IFNGR2 IFT22 IGDCC3 IGFBP3 IGFN1 IL31 IL7 INO80 INSIG1 INSL6 INSM1 INTS6 IQCJ-SCHIP1 IRS2 ITGA6 ITGB5 ITPR1 ITPR2 IZUMO2 JCAD KANK1 KANK4 KANSL3 KAT6B KBTBD8 KCNC2 KCNH7 KCNH8 KCNJ16 KCNJ4 KCNK9 KCNMA1 KCNMB3 KCNQ1 KCNQ4 KCNS2 KCNV1 KDF1 KDM3B KDM4C KHDRBS3 KIAA1191 KIAA1755 KICS2 KIDINS220 KIF21A KIF21B KIF2A KITLG KIZ KLF3 KLF4 KLHL29 KMT2C KSR2 LAIR1 LAMC1 LANCL3 LARGE1 LARP4B LCORL LDHA LDLRAP1 LGALSL LHX1 LHX2 LHX6 LIM2 LIMK1 LIMK2 LMO7 LMOD1 LNP1 LPIN2 LPP LRATD2 LRGUK LRIG2 LRIG3 LRRN3 LSG1 LSM14A LSM3 LSM6 LY75-CD302 MACF1 MACROD2 MAD2L1 MAFB MAFF MAGI1 MAGI3 MAP1LC3B2 MAP2K1 MAP3K1 MAP4 MAPK10 MAST1 MAT2B MATN2 MBL2 MCM10 MCTP2 MDM4 MECOM MED21 MEGF8 MELTF MEP1B MGAT4A MGAT4D MIDEAS MITF MKI67 MKRN2OS MLLT10 MMD MMS22L MN1 MOBP MPHOSPH8 MPZL1 MRLN MRPL32 MRTFA MSRB3 MTAP MTERF1 MTUS2 MYCN MYLK2 MYO16 MYO1H MYO6 NABP1 NADK NADK2 NAV3 NBEAL1 NBPF1 NCOA3 NCOA5 NDUFV3 NEBL NECAB1 NEDD1 NEK10 NEUROD2 NEUROG1 NFASC NFATC1 NFIB NHLH2 NKAIN1 NKAIN3 NOL4 NOX4 NPAS3 NPBWR1 NPFFR1 NPTN NPTX2 NR2E1 NRARP NRAS NRF1 NRXN1 NRXN2 NRXN3 NT5C1B-RDH14 NT5C2 NTF3 NTM NTRK2 NUB1 NUP210L NXPE2 NXPH4 NYAP2 OGDH OLA1 OPCML OR10C1 OR2V1 OR2W1 OR8B12 ORC5 OSBPL9 OTUD1 OVOL2 PAAF1 PADI1 PALMD PATJ PAX1 PAX3 PAX6 PAX7 PBOV1 PBX3 PCCA PCDH11Y PCDH17 PCDH7 PCED1A PCED1B PCLO PCNX4 PCTP PDCD5 PDE4DIP PDE8A PDHA2 PDIA4 PDX1 PECAM1 PELI2 PEPD PEX2 PFKFB3 PGA5 PGD PGM2 PGS1 PHF11 PHF21A PHLPP1 PI4KA PIEZO2 PIGQ PIK3R1 PIM3 PITPNM3 PLCB1 PLD4 PLEKHB1 PLEKHG2 PLET1 PLPP3 PLXDC2 PLXNA1 PLXNA2 POGZ POM121L12 POPDC3 POU2AF2 POU5F1B PPARG PPARGC1A PPFIA2 PPIA PPM1E PPP1R12A PPP1R8 PPP2CA PPP2R5E PPP6R3 PRDM13 PREX1 PRG2 PRKAG2 PRKCA PRKDC PRL PRMT2 PROKR1 PROP1 PRPF38B PSAT1 PSMB7 PSMD8 PTDSS1 PTER PTGDR2 PTGER1 PTK2 PTPN12 PTPRE PTPRF PTPRG PXDNL R3HDM1 RAB10 RAB11FIP5 RAB6B RAB7A RABAC1 RAD17 RAD51AP1 RAD51B RAD54B RAF1 RALY RALYL RAMAC RAMP3 RAN RANBP3L RAPGEF4 RARB RASAL2 RASD2 RASL11B RASSF6 RASSF9 RBBP8 RBMS2 RBMS3 RBPJ RCBTB1 RCSD1 RDX RELN RERE REV1 RFFL RFLNA RGL1 RGPD3 RGS22 RGS6 RHBDD1 RILPL2 RIMBP2 RIMS2 RIN2 RIPOR3 RIT2 RMND1 RND3 ROBO1 ROCK1 ROCK2 RORA RORB RPL15 RPL22L1 RPL29 RPP14 RPP25 RPRM RPS6KA2 RRAGB RRP7A RSF1 RSPRY1 RTL6 RTN4R RTP5 RTTN RUNX1 RUNX1T1 RUNX2 SALL3 SALL4 SAMD14 SAMD4B SATB1 SBSPON SC5D SCAF11 SCAPER SCARB1 SCGB2A2 SCGB2B2 SCN3A SCRN3 SDHD SDK1 SDR9C7 SEC11A SEL1L3 SELENOH SELENON SEPTIN9 SERHL2 SERINC5 SERPINE3 SERPINF1 SERTAD1 SERTM1 SETBP1 SETD9 SH3BP2 SH3BP4 SH3GL2 SH3GL3 SHC4 SHISA3 SHLD1 SLC14A2 SLC15A5 SLC22A15 SLC22A2 SLC22A6 SLC22A8 SLC23A1 SLC25A12 SLC25A20 SLC25A4 SLC25A51 SLC2A5 SLC30A5 SLC38A4 SLC45A1 SLC7A10 SLC7A8 SLC9A8 SLF2 SMAD3 SMAD6 SMARCC1 SMG6 SMIM30 SMOC2 SNAP91 SNCA SNTA1 SNTB1 SNTG1 SNX10 SNX18 SNX25 SNX31 SNX5 SORL1 SOX11 SOX4 SP3 SPACA9 SPAG16 SPAG9 SPATA19 SPATA31G1 SPATA32 SPATS1 SPATS2L SPECC1L SPEN SPOPL SPPL2B SPRED1 SPSB1 SRC SREBF1 SRGAP1 SRGAP3 SRP54 SRP68 SRRM3 SRRM4 SSPN SSTR1 SSTR3 SSUH2 ST3GAL1 ST3GAL5 STARD3NL STAT6 STIMATE-MUSTN1 STK17A STK3 STK31 STK35 STMP1 STUM SUGCT SULF2 SUMO1 SUSD5 SUZ12 SV2B SWAP70 SYNE1 SYNPO SYNPR SYPL1 SYT4 SZT2 TAAR8 TACR3 TAFA1 TANC1 TANC2 TAOK3 TAS2R38 TBC1D22B TBC1D5 TCEA1 TCF21 TCP11 TEAD1 TECRL TENM4 TERF1 TEX29 TFCP2L1 TFEC TFR2 TGFBR2 THADA THAP3 THSD1 THSD4 TIMP4 TJP1 TJP2 TLE1 TLE4 TLN2 TMC5 TMCC1 TMCO5A TMEM156 TMEM179 TMEM18 TMEM220 TMEM245 TMEM260 TMEM273 TMEM38B TMEM65 TMEM9 TMTC1 TMTC2 TNFRSF11B TNFSF10 TNFSF13B TNFSF8 TNS3 TOMM7 TOPBP1 TOX TP53BP1 TPTE TRAPPC3L TRAPPC9 TRIM29 TRIM43 TRIM44 TRPM3 TRPM7 TSFM TSHZ2 TSN TSNARE1 TSPAN8 TTBK2 TTC19 TTC28 TTC34 TTC39B TULP4 TUNAR TXN2 TXNDC12 TYRP1 UACA UBE2B UBE2D1 UBE2D2 UBE2E2 UBE2H UBE2U UBE4B UBP1 UBXN2B UGT1A1 UGT2B28 ULK4 UPF1 URI1 USO1 USP12 USP25 USP32 USP46 USP6NL UST UTRN UVRAG VASH1 VAV3 VHLL VOPP1 VPS13B VPS41 VPS8 WASF1 WASHC3 WDPCP WDR11 WDR18 WDR19 WDR38 WDR53 WFDC10B WIPF3 WNK2 WNT5B WNT7A WSCD2 XKR9 XRCC3 XRN1 XXYLT1 YJU2B YWHAZ ZBTB10 ZBTB38 ZC2HC1A ZDHHC17 ZFHX3 ZFP28 ZFP82 ZKSCAN2 ZNF148 ZNF182 ZNF217 ZNF304 ZNF365 ZNF415 ZNF420 ZNF445 ZNF462 ZNF532 ZNF587B ZNF592 ZNF623 ZNF707 ZNF716 ZNF780B ZNF831 ZZZ3
Column: 41467_2023_38887_MOESM4_ESM.xlsx-vcap_Romi_minus_input_peaks-symbol
Caption: To decipher the H2A-K**1**  Supplementary Data 1

Genes (49): AFF3 AMBP ANO7 ARID2 BMP3 C11orf87 CCDC200 CEP126 CNBD1 CNTN1 CWH43 CYRIA DEFB115 DEFB116 DENND4C DMAC1 DPY19L2 ESD FHIT FRG2 GABBR2 GRIK2 GRIN2B GZF1 JMJD1C KCNB2 KCNV1 KYNU NCAM2 OLIG3 OR4C46 OSTC POTEA PTHLH RALYL RARB SEC14L6 SMIM30 SPIN4 SPRY3 STX2 TBC1D4 TMEM100 TMEM160 TMTC2 TNFSF13B TPBGL TPTE ZNF716
Column: 41467_2023_38887_MOESM4_ESM.xlsx-vcap_dmso_minus_input_155_peaks-Nearest_Ensembl
Caption: To decipher the H2A-K**1**  Supplementary Data 1

Genes (52): AFF3 AMBP ANO7 ARID2 BAGE BAGE5 BMP3 C11orf87 CCDC200 CEP126 CNBD1 CNTN1 CSNK2A2IP CWH43 CYRIA DEFB115 DEFB116 DENND4C DMAC1 DPY19L2 ESD FHIT FRG2 GABBR2 GRIK2 GRIN2B GZF1 JMJD1C KCNB2 KCNV1 KYNU NCAM2 OLIG3 OR4C46 OSTC POTEA PTHLH RALYL RARB SEC14L6 SMIM30 SPIN4 SPRY3 STX2 TBC1D4 TMEM100 TMEM160 TMTC2 TNFSF13B TPBGL TPTE ZNF716
Column: 41467_2023_38887_MOESM4_ESM.xlsx-vcap_dmso_minus_input_155_peaks-Gene_Name
Caption: To decipher the H2A-K**1**  Supplementary Data 1

Genes (7): ELOVL6 FASN FDPS HMGCR HMGCS1 LDLR SREBF1
Column: 41467_2023_38887_MOESM12_ESM.xlsx-Figure_2-Unnamed_2
Caption: Source Data

Genes (8): ACLY ACSL1 FASN FDPS HMGCR HMGCS1 LDLR SREBF1
Column: 41467_2023_38887_MOESM12_ESM.xlsx-Figure_4-Unnamed_2; 41467_2023_38887_MOESM12_ESM.xlsx-Figure_4-Unnamed_10; 41467_2023_38887_MOESM12_ESM.xlsx-Figure_4-Unnamed_18
Caption: Source Data

Genes (7): ACLY ACSL1 FASN FDPS HMGCS1 ME1 SREBF1
Column: 41467_2023_38887_MOESM12_ESM.xlsx-Supp_Fig_S4-Unnamed_3; 41467_2023_38887_MOESM12_ESM.xlsx-Supp_Fig_S4-Unnamed_12; 41467_2023_38887_MOESM12_ESM.xlsx-Supp_Fig_S4-Unnamed_21
Caption: Source Data

Paper: PMC10256812
